Paper: PMC10243915 (part 8 of 17)
Source: Rummagene, which extracts columns of genes from supplementary tables. Genes are given as human symbols even where the study used another organism, and not in the table's order.

Column: uxad037_suppl_supplementary_table_s1b-table_s3b.pdf-388-TIE1
Caption: response to symbionts, defense response to viruses, and transcription coregulator activity (Fig. 1C–F and **Supplementary Table S2**)  Click here for additional data file
Genes (28): WNT10A, UBAP1L, EPHB1, ITGA9, APCDD1, MRFAP1, SCN9A, TOM1, CD2, MACO1, WNT9A, KHDRBS1, LEFTY1, CDO1, MEAF6, GARIN5B, SNCA, UBE4A, ICAM4, PPFIA4, WDR55, ZNF536, CYP27B1, BEND6, ELOVL3, SIM2, ANKRD9, ACTR1B

Column: uxad037_suppl_supplementary_table_s1b-table_s3b.pdf-389-TRPC5OS
Caption: response to symbionts, defense response to viruses, and transcription coregulator activity (Fig. 1C–F and **Supplementary Table S2**)  Click here for additional data file
Genes (35): NKX6-1, SLC26A7, CPE, C11orf65, CELF6, APBB2, UBE2U, CNOT9, NUP205, ANKRD29, BPIFA3, TCF19, ATP4B, TOX, HEATR9, VIT, TFPI, FZD10, SNAI3, SIGLECL1, SCAMP4, FBXL13, EVC2, TP53I13, TECRL, UPP2, RAB3IP, SPHKAP, DEFB114, NDUFB9, SERTAD4, KRTAP5-9, TMEM212, MSC, CD8B

Column: uxad037_suppl_supplementary_table_s1b-table_s3b.pdf-390-HAGLROS
Caption: response to symbionts, defense response to viruses, and transcription coregulator activity (Fig. 1C–F and **Supplementary Table S2**)  Click here for additional data file
Genes (31): WNT9B, SEMA6A, CCDC181, KRTAP4-9, ADA, ZNF628, DERL1, CR2, NTRK1, OPRM1, INO80D, PFKFB2, HNRNPH1, ASIC1, NUCLEOLIN, CXCR5, PMM2, GHSR, LPXN, TRPM1, HIRIP3, BEX1, PRSS22, CXCL6, SMG7, PTPRB, FBXO15, SCARF2, PRKAR2B, ZNF154, LIPI

Column: uxad037_suppl_supplementary_table_s1b-table_s3b.pdf-391-FAM149A
Caption: response to symbionts, defense response to viruses, and transcription coregulator activity (Fig. 1C–F and **Supplementary Table S2**)  Click here for additional data file
Genes (30): CCK, DIAPH3, OCM2, CATSPERH, VSIG4, CHRNB3, FOXR2, IL18RAP, SPI1, RUNDC3B, ANO4, CMTM4, DHX9, CLEC4F, FBXO43, OSBPL6, EPHA6, MYO5C, IL24, COL2A1, LY6G6C, CCL25, MOGAT2, MTMR9, DSPP, TMEM25, PPOX, SLC25A28, ATP6V0C, OR2W1

Column: uxad037_suppl_supplementary_table_s1b-table_s3b.pdf-392-WNT16
Caption: response to symbionts, defense response to viruses, and transcription coregulator activity (Fig. 1C–F and **Supplementary Table S2**)  Click here for additional data file
Genes (28): RPL37, F2, ACSL5, UQCC2, CPA5, COL6A6, ZNF665, H1-10, TACR1, CDS1, CCDC57, NR1H4, PGK1, SMCO1, SNX12, STX12, CYTIP, PRKRA, OR7A10, LBP, FBN3, MORC1, CYP46A1, FOXP2, BBS4, IFNL1, FAM186A, NSMCE1

Column: uxad037_suppl_supplementary_table_s1b-table_s3b.pdf-393-NOSTRIN
Caption: response to symbionts, defense response to viruses, and transcription coregulator activity (Fig. 1C–F and **Supplementary Table S2**)  Click here for additional data file
Genes (27): KLHL17, BABAM1, TAS2R8, POMT2, SCGN, UFC1, PRG2, FXYD2, LHFPL3, SDC3, KRTAP3-3, IL32, ZNF423, CIITA, PSMD8, KCNAB3, OTOR, PITX1, DLX1, NRBF2, COL7A1, TMCO5A, MEP1A, BCAS3, DHRS13, HIGD2A, OPRPN

Column: uxad037_suppl_supplementary_table_s1b-table_s3b.pdf-394-HS3ST2
Caption: response to symbionts, defense response to viruses, and transcription coregulator activity (Fig. 1C–F and **Supplementary Table S2**)  Click here for additional data file
Genes (33): DPYD, ALAS2, TNFRSF8, DIS3L2, PCP4L1, AUNIP, H3C6, ACE, IDI2, KLHL34, PSMF1, SIX1, SPEM1, ATP6V1E2, INA, BCO1, PGAM2, MATCAP1, FUBP1, PRR32, HSPB6, REN, NR1I2, ALG2, CX3CR1, GOLGA8A, GCNT3, CDH13, RASGRF2, SPMIP11, FUT9, FSCN2, FCN1

Column: uxad037_suppl_supplementary_table_s1b-table_s3b.pdf-395-DYRK3
Caption: response to symbionts, defense response to viruses, and transcription coregulator activity (Fig. 1C–F and **Supplementary Table S2**)  Click here for additional data file
Genes (27): ZNF518B, FAM171A1, AXDND1, SYT4, OR2J2, FABP3, CLEC4E, IQCK, SOX11, RFPL3, RDH8, CERS3, NDUFB10, C1orf74, PCDHA9, CMYA5, CWF19L2, MYL1, DPEP1, ERMAP, HAVCR1, DNAH11, DCAF4L1, NMUR1, RPS3, CALCB, DDR2

Column: uxad037_suppl_supplementary_table_s1b-table_s3b.pdf-396-LOC101926916
Caption: response to symbionts, defense response to viruses, and transcription coregulator activity (Fig. 1C–F and **Supplementary Table S2**)  Click here for additional data file
Genes (31): PNCK, LIMD2, PRR15, SPRYD4, VSIG10, LCLAT1, FAM170B, ZNF480, ODC1, WNK4, SERHL2, SLC35D4, DNAJC8, AMIGO2, KCNH1, WDR49, HDHD3, IL12A, TGM4, NR0B2, ACP6, CEP89, TEX14, LAYN, CCT7, CWH43, ANTKMT, LSM14A, TWIST1, AVP, PELI2

Column: uxad037_suppl_supplementary_table_s1b-table_s3b.pdf-397-TMEM86B
Caption: response to symbionts, defense response to viruses, and transcription coregulator activity (Fig. 1C–F and **Supplementary Table S2**)  Click here for additional data file
Genes (29): PSMG2, CCM2, MYBPC2, TPO, QRICH2, SAMD12, LIPF, TMEM182, CCDC190, RHAG, ZNF792, MRGPRX3, VWA5A, FAM114A1, TMEM52B, FRRS1, MAGEB2, CEBPA, NOX4, PIK3R3, NAA11, RAB18, HYKK, CFAP52, DYNLRB1, BBOX1, SLC6A15, IGFBPL1, SLC41A2

Column: uxad037_suppl_supplementary_table_s1b-table_s3b.pdf-398-DOCK5
Caption: response to symbionts, defense response to viruses, and transcription coregulator activity (Fig. 1C–F and **Supplementary Table S2**)  Click here for additional data file
Genes (33): IL4R, KLC2, SLC10A2, FCHSD2, PPFIBP2, DNAAF9, C9orf152, MFAP3, LOXL1, CD244, ZNF514, ADGRB2, NBPF4, PLAAT1, SPAM1, LAMA3, GPAT3, SNTB2, ZNF705G, CPEB3, RNF25, IRX2, BEND7, CST8, RLBP1, SCML4, HIPK4, DRICH1, FGF13, NUAK1, OCA2, ARPC1A, TRAF1

Column: uxad037_suppl_supplementary_table_s1b-table_s3b.pdf-399-LOC101927660
Caption: response to symbionts, defense response to viruses, and transcription coregulator activity (Fig. 1C–F and **Supplementary Table S2**)  Click here for additional data file
Genes (26): FAM151A, CCL28, CYTL1, DDX25, APLNR, CFHR4, NRF1, SGCZ, KIF22, SLC45A1, CACNB2, MIP, VAT1L, TPRA1, SPMAP1, SLC25A38, IL1R1, BORCS5, HIRA, MSRB2, DCSTAMP, CFAP299, C11orf24, PSMC4, MSH4, CYP4F2

Column: uxad037_suppl_supplementary_table_s1b-table_s3b.pdf-400-HSDL2
Caption: response to symbionts, defense response to viruses, and transcription coregulator activity (Fig. 1C–F and **Supplementary Table S2**)  Click here for additional data file
Genes (37): STEAP4, ACTA2, F2RL1, NR5A1, PDE5A, CPD, TMEM225, GARIN1B, FLT3LG, SUPT4H1, MUC19, IL36B, GGTLC2, CXorf65, SERPINB2, LRP2, GJB3, ADAMTS17, OSMR, CLDN18, DBNDD1, APOBEC2, SECTM1, LGI1, BMF, SGCA, TCF24, BRSK2, MLH1, LALBA, MTERF4, LAMA5, H1-8, TSSK4, CLCN5, GPR88, TAS1R2

Column: uxad037_suppl_supplementary_table_s1b-table_s3b.pdf-401-RBP2
Caption: response to symbionts, defense response to viruses, and transcription coregulator activity (Fig. 1C–F and **Supplementary Table S2**)  Click here for additional data file
Genes (27): PTPRZ1, POP1, FAM131A, INSL5, SLC27A2, TDRD12, ALLC, TLR4, TMPRSS11D, INTS6, TBC1D24, C12orf56, CEACAM6, SLC22A1, NAXE, TTC23, LRRC55, AXL, ADAMTS14, ARHGAP17, ZBTB44, SLC68A1, IFNB1, ADCK2, OR7A17, INS, GLE1

Column: uxad037_suppl_supplementary_table_s1b-table_s3b.pdf-402-TERF1
Caption: response to symbionts, defense response to viruses, and transcription coregulator activity (Fig. 1C–F and **Supplementary Table S2**)  Click here for additional data file
Genes (25): ECI1, BCL2L15, GH2, RYR1, A1BG, CCL19, KIAA0319, NR2E1, RSPH4A, YPEL2, COX7A1, LAGE3, CPB1, MAST1, CD209, MTG1, ARL1, SSX2B, TEX9, ABHD15, NOL4, SPG7, AANAT, LYLDT1, KNCN

Column: uxad037_suppl_supplementary_table_s1b-table_s3b.pdf-403-SPSB1
Caption: response to symbionts, defense response to viruses, and transcription coregulator activity (Fig. 1C–F and **Supplementary Table S2**)  Click here for additional data file
Genes (33): SNAI2, UGT2B17, CSTF2, CNTRL, SLC5A4, SLC24A1, TM9SF1, PLK5, OAZ3, PPP1R2C, SPRR2B, FYRD1, NLRP6, MSANTD3, RNF20, CRHR2, UNC93B1, CERS4, ABCA6, PPP2R3A, LIME1, SLC13A2, RTF1, KRT13, EMC4, RNF185, MEDAG, USP29, GFAP, ATXN7L2, FIBIN, SUMO3, ATP4A

Column: uxad037_suppl_supplementary_table_s1b-table_s3b.pdf-404-GAREM1
Caption: response to symbionts, defense response to viruses, and transcription coregulator activity (Fig. 1C–F and **Supplementary Table S2**)  Click here for additional data file
Genes (30): MIOX, DUSP2, VPS9D1, NSMCE3, LYVE1, TMEM87A, ONECUT1, PTGER4, NR3C2, LARP6, ELAVL2, CRLF3, SPDYA, TNNI1, SEZ6L, SLC25A26, FHOD3, ZSCAN21, DRC12, DSE, PPM1E, PMP22, MRPL10, LENG1, DAGLA, TNFSF13, CCDC144A, CD101, SLC22A13, P2RY2

Column: uxad037_suppl_supplementary_table_s1b-table_s3b.pdf-405-TEX11
Caption: response to symbionts, defense response to viruses, and transcription coregulator activity (Fig. 1C–F and **Supplementary Table S2**)  Click here for additional data file
Genes (30): SMPD2, USP28, NLRP11, SMIM12, PRL, ADCY4, STARD8, CIMIP6, TRIM40, RNF150, FAHD1, STATH, TP53I3, E2F2, DNAJC28, NAIF1, ZNF324B, GRPEL1, PRG3, SLAMF6, RABIF, MAGEC2, ENPP2, NPY1R, ZNF595, C15orf62, IVNS1ABP, SKA3, TRPS1, PTHLH

Column: uxad037_suppl_supplementary_table_s1b-table_s3b.pdf-406-SEPT4
Caption: response to symbionts, defense response to viruses, and transcription coregulator activity (Fig. 1C–F and **Supplementary Table S2**)  Click here for additional data file
Genes (29): IL17F, GREP1, PCDHGB6, TTYH1, CALHM3, C3orf70, NRG1, RYR2, FAM117B, PFDN4, CXCL1, FREM3, IFITM10, CAVIN2, NXNL1, TULP1, ZNF470, GLB1L, TIPE2, DKK2, TLL1, MBOAT2, RNF32, SYT14, FADS3, SELE, CAMK4, FYB2, IFNA10

Column: uxad037_suppl_supplementary_table_s1b-table_s3b.pdf-407-ZSWIM5
Caption: response to symbionts, defense response to viruses, and transcription coregulator activity (Fig. 1C–F and **Supplementary Table S2**)  Click here for additional data file
Genes (30): PIR, COX7B2, ANKRD36, PPP1R16B, RRP9, AKAP4, H3C2, CHST5, STX19, CD1D, CLVS1, SRPX2, RAD51D, TMEM114, ZNF491, LRTOMT, DDX53, ZNF417, KCTD15, MTHFD1L, FGG, CES3, CHRM3, SCAPER, RBFOX2, CCDC171, OGA, UBR2, IGF2BP3, TXNL4B

Column: uxad037_suppl_supplementary_table_s1b-table_s3b.pdf-408-NEDD9
Caption: response to symbionts, defense response to viruses, and transcription coregulator activity (Fig. 1C–F and **Supplementary Table S2**)  Click here for additional data file
Genes (26): KCTD16, ARHGEF37, SCG3, CD163L1, FRK, WDR4, KISS1, ZNF778, PSEN2, PXK, NT5DC1, GRIN3B, BRD3OS, GAS2L2, NUDT22, SPNS3, SLC4A3, GLRB, SPIN3, WLS, LAPTM4B, SLC67A1, ZMYND11, ARK2C, HYDIN, HS3ST6

Column: uxad037_suppl_supplementary_table_s1b-table_s3b.pdf-409-SOX18
Caption: response to symbionts, defense response to viruses, and transcription coregulator activity (Fig. 1C–F and **Supplementary Table S2**)  Click here for additional data file
Genes (31): RNMT, AKIP1, TDRD6, ALDH5A1, NHERF2, UVRAG, PCSK6, KRTAP9-9, SMIM7, CLEC11A, RPF2, PPP2R5C, MROH8, KRT80, GABRG1, NTMT1, PLXNC1, NOD1, IP6K3, SLC4A4, CDK15, RPS25, LILRB1, OR51B4, AIRIM, CALR3, KRTAP4-11, BPIFB6, MFAP3L, LMO4, CISD3

Column: uxad037_suppl_supplementary_table_s1b-table_s3b.pdf-410-TMEM205
Caption: response to symbionts, defense response to viruses, and transcription coregulator activity (Fig. 1C–F and **Supplementary Table S2**)  Click here for additional data file
Genes (31): ZNF471, NIM1K, AOC1, CSTL1, FBXL22, ASCL1, UBE3A, PKDREJ, AP2S1, TMEM179, CIART, AGXT2, DCAF12L2, MYH7, OPCML, KRT2, ABCD4, ANXA9, ICAM2, IL22, LRRC4B, PSMC5, PSORS1C2, FOSB, EDN3, TAB1, MIXL1, TFB1M, OR13C4, LCN2, VAMP3

Column: uxad037_suppl_supplementary_table_s1b-table_s3b.pdf-411-ZNF781
Caption: response to symbionts, defense response to viruses, and transcription coregulator activity (Fig. 1C–F and **Supplementary Table S2**)  Click here for additional data file
Genes (31): BCL6, TTBK1, AIRE, CCDC107, GADL1, ZNF687, C11orf96, SSX3, PPP1R2, RRP36, RAB12, RNF148, STN1, SCN4A, C22orf39, CYP11B1, FNDC3B, PLEKHO1, OSGEPL1, DDX19B, URB1, HLA-A, STK32A, TIPARP, FRAT2, RBMS3, ITM2B, DDX39A, AADAC, ZNF560, GRM5

Column: uxad037_suppl_supplementary_table_s1b-table_s3b.pdf-412-SIMC1
Caption: response to symbionts, defense response to viruses, and transcription coregulator activity (Fig. 1C–F and **Supplementary Table S2**)  Click here for additional data file
Genes (24): ATAD3C, ZFR2, KRABD2, WT1, MYBPH, DOK1, OSTF1, UNK, PTPRCAP, BRDT, CMC4, UBXN2B, KCNJ13, ZC3H3, ZNF281, IL36G, DGCR6L, NALF1, NKAIN2, EXO1, ABCC10, ABCG4, C20orf96, DEFB121

Column: uxad037_suppl_supplementary_table_s1b-table_s3b.pdf-413-TRABD2B
Caption: response to symbionts, defense response to viruses, and transcription coregulator activity (Fig. 1C–F and **Supplementary Table S2**)  Click here for additional data file
Genes (30): KCNC2, IL37, MYL4, ZCCHC18, AFF2, NPHS1, CEP68, KMT2A, SLC13A1, H2AC17, SGO1, TBC1D5, DNTTIP1, MPDZ, RHO, NRK, ZNF101, SORCS1, LYZL1, EGFLAM, C12orf43, PMFBP1, HMGA2, REDIC1, PARD6G, RXFP3, AFM, KBTBD12, TNKS, SLC17A3

Column: uxad037_suppl_supplementary_table_s1b-table_s3b.pdf-414-CDC25C
Caption: response to symbionts, defense response to viruses, and transcription coregulator activity (Fig. 1C–F and **Supplementary Table S2**)  Click here for additional data file
Genes (29): GFUS, CCDC15, IRGM, ZSCAN5A, IGIP, UCN, SLCO2B1, UBE2QL1, APOA4, CYP26B1, MMEL1, SLITRK2, PCDH19, SUN3, DNAH9, KCNJ1, POLA2, IFT70A, FCN3, BCOR, BTD, APOBEC4, ERVV-1, FGF6, FXYD6, METTL15, AKT1S1, CT55, THOC1

Column: uxad037_suppl_supplementary_table_s1b-table_s3b.pdf-415-CYP2F1
Caption: response to symbionts, defense response to viruses, and transcription coregulator activity (Fig. 1C–F and **Supplementary Table S2**)  Click here for additional data file
Genes (29): SH2D2A, PCLO, TMC7, CEP112, AGXT, TMEM169, TGFA, IL2RA, OR5P3, ZKSCAN3, FMR1NB, IL10RB, SCGB3A2, DCX, TDO2, CRCT1, ABCG1, GAS2L3, EBF2, SLCO5A1, SEMA4G, SLC17A4, SYT3, CFAP119, WWTR1, GABRQ, CCL1, NANOG, L2HGDH

Column: uxad037_suppl_supplementary_table_s1b-table_s3b.pdf-416-PRSS35
Caption: response to symbionts, defense response to viruses, and transcription coregulator activity (Fig. 1C–F and **Supplementary Table S2**)  Click here for additional data file
Genes (27): RIMS1, EFNA5, GSTT2, CTAG2, CELSR1, MSI1, GRHPR, DNAH12, CDC20B, OMP, FEZF2, NMNAT1, CIDEA, PDHB, SPATA33, PNPLA4, NPBWR2, TRAF4, PROC, SMYD1, PHLDA3, PHOX2B, TBP, TPD52L2, PCK1, SIRT4, PYCARD

Column: uxad037_suppl_supplementary_table_s1b-table_s3b.pdf-417-PIPOX
Caption: response to symbionts, defense response to viruses, and transcription coregulator activity (Fig. 1C–F and **Supplementary Table S2**)  Click here for additional data file
Genes (30): ADAMTS12, TK2, SMC1B, USP30, TMEM238, ADRB2, SNX30, PDE10A, CPA1, RFPL2, ARRDC4, IGDCC4, CFAP54, NADK, NR2C2AP, SPATA6L, RAMP1, PHB2, YARS2, CHRM4, SH3BGR, ARHGEF39, SYNPR, ANKRD6, NRG3, MAB21L4, ASB8, PAXX, APCS, CHRNA9

Column: uxad037_suppl_supplementary_table_s1b-table_s3b.pdf-418-F9
Caption: response to symbionts, defense response to viruses, and transcription coregulator activity (Fig. 1C–F and **Supplementary Table S2**)  Click here for additional data file
Genes (34): FZD2, KIF1B, CYP3A43, FAM133A, HYPK, EVA1A, ZNF789, EGF, FAM117A, NPVF, CALD1, MS4A3, CHPT1, CCDC142, TBC1D30, SLC47A2, CDCA4, IL12RB2, MOGAT3, NKAIN1, TRAPPC1, F13B, ATOH8, COMMD4, MYL5, GALR1, XRCC5, CNTD1, SPMIP6, ACKR2, TREH, DTNB, FABP4, HMX2

Column: uxad037_suppl_supplementary_table_s1b-table_s3b.pdf-419-FAM83H
Caption: response to symbionts, defense response to viruses, and transcription coregulator activity (Fig. 1C–F and **Supplementary Table S2**)  Click here for additional data file
Genes (30): IL1B, ANKRD13B, NPNT, SYT9, ELFN1, ZNF208, BLCAP, RABL3, HTR7, CKMT2, MST1R, PCDHB2, RASSF8, GREB1, PLEK, TMEM216, SPIRE2, PIN4, SLC2A5, IPO4, SLC7A2, UROD, USP48, CCIN, BMP15, H2BW2, CCL27, SCTR, TUBG2, MYH15

Column: uxad037_suppl_supplementary_table_s1b-table_s3b.pdf-420-SV2C
Caption: response to symbionts, defense response to viruses, and transcription coregulator activity (Fig. 1C–F and **Supplementary Table S2**)  Click here for additional data file
Genes (32): CNTNAP3, MKRN1, MECR, PDGFD, HOXB13, CYP7B1, A4GNT, WDR18, TMPRSS11E, PLCD4, RSKR, FAM187B, PRLHR, TRIM26, SLC7A7, GPR143, FAT1, DSCAM, PNO1, ASB14, LTB4R, SLC6A13, CAMSAP3, DNAJC5B, SPATA18, GALNT15, OR5H1, KDM4C, TMEM219, MAOB, CARMIL1, PPIP5K1

Column: uxad037_suppl_supplementary_table_s1b-table_s3b.pdf-421-UPK3A
Caption: response to symbionts, defense response to viruses, and transcription coregulator activity (Fig. 1C–F and **Supplementary Table S2**)  Click here for additional data file
Genes (31): RIOX1, THEM4, ASB15, POLR2I, PDRG1, PRDX3, LSM12, ZNF233, ARL4D, SPP1, CHRNA3, TSPAN32, KIAA0040, FBLN5, BZW2, NAPSA, TAPBPL, GPR137C, DSC1, CRYBA1, IL12B, CMTM8, RHOH, UFSP1, SPEF2, ZNF276, SP140L, ADCY8, RNF19B, NRXN2, COL23A1

Column: uxad037_suppl_supplementary_table_s1b-table_s3b.pdf-422-KCNQ5
Caption: response to symbionts, defense response to viruses, and transcription coregulator activity (Fig. 1C–F and **Supplementary Table S2**)  Click here for additional data file
Genes (31): CETN2, GFPT1, CBLL2, ZNF333, PHLDA1, MTOR, ARSJ, FHIT, GSX2, TGM7, FTCDNL1, NOTCH4, TCFL5, RSPH6A, TSPAN8, AKTIP, C16orf82, RPL3, SPSB2, LRRC18, FETUB, KRTAP7-1, TMEM192, SEMG2, CCDC70, E2F7, GP5, CYS1, DPH5, HTN1, FOXE3

Column: uxad037_suppl_supplementary_table_s1b-table_s3b.pdf-423-LOC729866
Caption: response to symbionts, defense response to viruses, and transcription coregulator activity (Fig. 1C–F and **Supplementary Table S2**)  Click here for additional data file
Genes (30): TCP11, SYTL4, HERPUD1, S100A10, ADGRG4, CYBRD1, SP7, REM1, IL17RE, TTC16, AP3B2, FSIP1, TRAK2, NLRP14, TNFAIP3, MAP3K15, LMX1A, PLEKHA2, DUSP18, TAS2R50, LINGO2, PEG3, ST6GALNAC2, STARD6, MTARC1, TMEM232, SMAGP, ZNF620, GPM6B, PMCH

Column: uxad037_suppl_supplementary_table_s1b-table_s3b.pdf-424-LINC00882
Caption: response to symbionts, defense response to viruses, and transcription coregulator activity (Fig. 1C–F and **Supplementary Table S2**)  Click here for additional data file
Genes (26): KDELR2, MED12L, CST1, CER1, ATF5, PGBD4, REV1, VAX2, CPN2, AGRP, SRPRB, HEXIM2, THAP3, WNT8A, SLC35B4, CABP1, ATP1B4, KIAA1614, SLC15A1, GNPNAT1, REG1B, LVRN, IRGC, TMEM231, CARTPT, AKR7A2

Column: uxad037_suppl_supplementary_table_s1b-table_s3b.pdf-425-C8orf44
Caption: response to symbionts, defense response to viruses, and transcription coregulator activity (Fig. 1C–F and **Supplementary Table S2**)  Click here for additional data file
Genes (27): C14orf119, XBP1, PDE6H, VPS13A, AFF4, NUP43, RBM4, SUGT1, APOC3, SRSF8, EDEM2, GPKOW, NOVA1, NKAPL, GPM6A, KLHL4, COL25A1, ATL3, DCP1A, KCNJ11, KRTAP1-3, FAM135B, MAGEA11, HAS1, CFAP97D1, SLC22A15, RTL5

Column: uxad037_suppl_supplementary_table_s1b-table_s3b.pdf-426-DNM1P46
Caption: response to symbionts, defense response to viruses, and transcription coregulator activity (Fig. 1C–F and **Supplementary Table S2**)  Click here for additional data file
Genes (27): TNNT3, SLC5A12, STAB2, RBP4, TRIB3, PDCL2, CDH1, KIR2DS4, KCNK4, PLA2G2F, ANKAR, CFDP1, LRFN5, QTMAN, RASSF9, PLP2, BTBD19, LRRC2, DYDC1, NTN1, OVOL2, CBLN1, TRIM51, COL10A1, RPS8, TRIM36, GRAP

Column: uxad037_suppl_supplementary_table_s1b-table_s3b.pdf-427-AGAP11
Caption: response to symbionts, defense response to viruses, and transcription coregulator activity (Fig. 1C–F and **Supplementary Table S2**)  Click here for additional data file
Genes (30): AGBL2, SMTNL1, H3C11, RGS10, CREB3L3, RSPH1, PTPRG, DCP1B, PRDM9, HTR1F, CDH9, SMG8, NDN, SLC2A11, CYFIP1, COL9A1, TNFRSF10D, ARPP21, NT5C1A, ENPP1, NKX2-3, ZNF93, OR1J2, TRIM38, FGF22, SH3RF1, PKN1, GPX1, ALDH7A1, CDK9

Column: uxad037_suppl_supplementary_table_s1b-table_s3b.pdf-428-MYF5
Caption: response to symbionts, defense response to viruses, and transcription coregulator activity (Fig. 1C–F and **Supplementary Table S2**)  Click here for additional data file
Genes (29): FXYD1, PGBD1, DNAH7, HSPBAP1, SNX19, MAJIN, CYP2C18, ARHGAP42, SFTPD, TUBGCP3, GRK4, PURB, FUT1, ZNF530, NDUFB11, NFXL1, PHYHIPL, NEK10, OR6B1, DMRTA2, LRGUK, TEX28, NTRK2, ADAM7, IGSF10, SOX8, NUDT10, INSRR, MAGEB6

Column: uxad037_suppl_supplementary_table_s1b-table_s3b.pdf-429-LCP2
Caption: response to symbionts, defense response to viruses, and transcription coregulator activity (Fig. 1C–F and **Supplementary Table S2**)  Click here for additional data file
Genes (32): NUDT11, MCPH1, CFAP90, H1-3, RNASE3, HOMEZ, CNOT12, CD36, HOXA11, TEX35, MEX3B, TRPC5, VIP, C3orf80, SLC2A4, SPINK6, CYC1, REX1BD, GEMIN7, CALCRL, TRPC4AP, HOXC13, POSTN, PPP1R1C, CFAP45, GDA, PCGF5, SH2D6, ATXN10, AMPH, CSPG4, ELP3

Column: uxad037_suppl_supplementary_table_s1b-table_s3b.pdf-430-ZBTB32
Caption: response to symbionts, defense response to viruses, and transcription coregulator activity (Fig. 1C–F and **Supplementary Table S2**)  Click here for additional data file
Genes (28): B4GALT5, OR51E1, PSPN, FOXD1, INO80C, CEP131, GHRHR, DSC2, KCNH7, RTL9, VCAM1, FLVCR1, EFEMP2, LEPR, TCERG1L, BCO2, MYF6, ETNPPL, NARS1, NIPAL4, SSTR1, RXFP1, KHDRBS2, BPIFB2, PRR9, PPP2R3B, DMRT3, RGS7

Column: uxad037_suppl_supplementary_table_s1b-table_s3b.pdf-431-SOGA1
Caption: response to symbionts, defense response to viruses, and transcription coregulator activity (Fig. 1C–F and **Supplementary Table S2**)  Click here for additional data file
Genes (28): FOXA1, RASSF10, RANBP17, ADAMTS4, G3BP1, RBM20, CORIN, H3C7, SLC17A6, TCN1, SDHC, EGLN3, C2orf92, TRPA1, IL23A, INO80E, KATNAL2, PRSS23, IRF2, EXT1, ZNF527, MLST8, HSPA2, ZNF793, MEIS1, MGA, ZNF224, LCMT2

Column: uxad037_suppl_supplementary_table_s1b-table_s3b.pdf-432-ARL9
Caption: response to symbionts, defense response to viruses, and transcription coregulator activity (Fig. 1C–F and **Supplementary Table S2**)  Click here for additional data file
Genes (32): SLAMF9, PPBP, PLIN2, NNAT, SIAH2, AKAP14, CAPN12, DUS3L, SP5, RNASE6, PHF21A, NCF4, SLC1A4, ZDHHC2, S100A5, GJA5, CLEC4M, POLR1C, BOD1L1, PTGR1, SLC39A3, LEMD2, ZBTB3, DKK3, GINS4, SMN1, SQLE, CST2, FAM47B, GPNMB, CAPN6, HS1BP3

Column: uxad037_suppl_supplementary_table_s1b-table_s3b.pdf-433-OR51B5
Caption: response to symbionts, defense response to viruses, and transcription coregulator activity (Fig. 1C–F and **Supplementary Table S2**)  Click here for additional data file
Genes (34): WDR93, PEPD, GJB5, CDA, OFD1, FGF12, ENOX1, ERCC6, TEAD3, CNBD2, TGM6, RAG2, ELAVL4, PLEKHA7, NUDT13, GPR82, LGALS13, ITGA10, NACA2, SLC23A2, LZIC, ATAT1, NRTN, SLC4A1AP, FIMP1, RXFP2, MALRD1, SCIMP, FBLIM1, OLFM3, GRK1, TESMIN, ARFGEF3, RAPGEFL1

Column: uxad037_suppl_supplementary_table_s1b-table_s3b.pdf-434-ANKRD54
Caption: response to symbionts, defense response to viruses, and transcription coregulator activity (Fig. 1C–F and **Supplementary Table S2**)  Click here for additional data file
Genes (35): CYP26A1, PNLIP, TAT, IL10RA, QDPR, TMLHE, FLRT3, PRDM8, CCNG2, FOXD3, MOK, GDAP1L1, JAGN1, KIAA0825, ENHO, NBPF1, NEIL3, DCAF4, PITHD1, PFN2, CA14, EIF1AY, ETHE1, KLHDC3, DNAH5, GAL, CAPN14, BPIFB4, FRMD1, MYO1D, TYROBP, LAMP5, ESM1, FAM110B, FBXO38

Column: uxad037_suppl_supplementary_table_s1b-table_s3b.pdf-435-LOC101928298
Caption: response to symbionts, defense response to viruses, and transcription coregulator activity (Fig. 1C–F and **Supplementary Table S2**)  Click here for additional data file
Genes (28): DMD, SSTR4, VPREB1, CLDN20, RGS8, CD160, FRYL, ARIH1, C7orf33, NEK5, HINFP, SLC38A12, PBX3, GPR19, C1R, GKN1, DLGAP1, APLF, B4GALNT2, TFDP3, BBS9, MCTP2, ZNF311, ANXA13, LIN28A, DNAI2, PLAC1, PABPC1L

Column: uxad037_suppl_supplementary_table_s1b-table_s3b.pdf-436-KRT20
Caption: response to symbionts, defense response to viruses, and transcription coregulator activity (Fig. 1C–F and **Supplementary Table S2**)  Click here for additional data file
Genes (29): C14orf39, PAAF1, BTNL3, FECH, ATP6AP2, SERPINB11, BEND2, EML5, DCAF10, ITGB8, PIAS1, TELO2, ZDHHC3, CSAD, EPB41L1, KIAA1328, ARHGEF10, CDH10, GSTM4, PAK1, HUS1B, CLPX, TNC, LRRC38, NAGLU, ITFG1, TNFSF4, RBM8A, SLC6A19

Column: uxad037_suppl_supplementary_table_s1b-table_s3b.pdf-437-SNRNP35
Caption: response to symbionts, defense response to viruses, and transcription coregulator activity (Fig. 1C–F and **Supplementary Table S2**)  Click here for additional data file
Genes (28): OR1A2, TMT1B, PIK3C2G, PDE11A, CLDN8, TAS2R4, LAT2, DEFB129, IFNW1, CHRM1, PCDHB7, IGSF9B, GLRA1, PLPPR3, MTNR1A, CST6, ARL4A, KRT3, PAGE5, RNF166, WWC2, MINAR1, ACER1, ZNF691, ADIPOQ, XPA, CCT8L2, TKTL1

Column: uxad037_suppl_supplementary_table_s1b-table_s3b.pdf-438-C3orf20
Caption: response to symbionts, defense response to viruses, and transcription coregulator activity (Fig. 1C–F and **Supplementary Table S2**)  Click here for additional data file
Genes (33): CDH7, HOXA2, ZDHHC12, STPG2, SARDH, TTC29, KCTD19, KCNK5, FAM124A, STXBP5L, PITX2, CPNE9, DDI1, CFAP300, SPPL2C, SRD5A2, LIFR, SIGLEC5, NIPA2, B3GNT9, CHAD, FBXO10, SLC22A16, RASIP1, SPATA46, MYRFL, CTSK, DMRT1, S100A14, C8orf48, ELMOD3, PSKH2, WNK3

Column: uxad037_suppl_supplementary_table_s1b-table_s3b.pdf-439-SRGAP2
Caption: response to symbionts, defense response to viruses, and transcription coregulator activity (Fig. 1C–F and **Supplementary Table S2**)  Click here for additional data file
Genes (29): PPP1R37, ZNF17, LCE2B, NSD2, ANKRD34C, BNC2, SALL1, FREM2, CSRNP2, ZNF28, SHROOM4, PTRH1, PPP1R9A, CDT1, GPR55, CHAF1B, CRISPLD1, PCARE, SNRK, KCTD4, MMP21, KDM4D, BCL2, SPIB, INTS14, TRIM9, TEDC2, DCAF11, KRTAP9-3

Column: uxad037_suppl_supplementary_table_s1b-table_s3b.pdf-440-ART5
Caption: response to symbionts, defense response to viruses, and transcription coregulator activity (Fig. 1C–F and **Supplementary Table S2**)  Click here for additional data file
Genes (32): TMEM26, ALKAL2, TMEM80, GJA8, PCYT1B, MROH9, GPX8, GCNT4, MYCL, TLX3, VAV2, LGALS14, ODAM, PRPH2, GLDC, CLDN1, PURG, TEX29, TRPV2, VCAN, RHBDL1, CYBA, RAB40A, ZNF750, MGP, DCLK1, MUC12, SIAE, PLD1, OR7D2, EPHX3, C16orf78

Column: uxad037_suppl_supplementary_table_s1b-table_s3b.pdf-441-PSMD5-AS1
Caption: response to symbionts, defense response to viruses, and transcription coregulator activity (Fig. 1C–F and **Supplementary Table S2**)  Click here for additional data file
Genes (33): SPACA3, FANCB, IL31RA, DNAJC13, PGAP4, SYCE1L, ZNF337, ZNF625, NT5DC2, HRK, ABCC12, HOXB6, DAB2, TCP10L, FCER1A, TTC9C, RRAGA, GPR176, DNASE1L3, UBE2NL, UBE2K, ELMO3, SDC1, RPS4Y1, ACVR2B, GOLGB1, INSM1, KCTD13, TVP23A, ZP2, CAPN15, GALNT14, DYNC2H1

Column: uxad037_suppl_supplementary_table_s1b-table_s3b.pdf-442-TNFRSF18
Caption: response to symbionts, defense response to viruses, and transcription coregulator activity (Fig. 1C–F and **Supplementary Table S2**)  Click here for additional data file
Genes (29): ARHGEF9, RSPO2, AKAP9, ADGRG2, SEC14L2, RBFOX1, RPL37A, TGFB2, CTRC, GPR25, POMC, ADO, DMC1, CLRN1, PCOLCE, PCDHB9, XKR6, CCDC110, PPIH, HMGCL, HEATR4, FXYD4, ALG9, FAM174A, KRTAP5-2, NAAA, UGT1A1, GABRR1, ERICH4

Column: uxad037_suppl_supplementary_table_s1b-table_s3b.pdf-443-ZNF280B
Caption: response to symbionts, defense response to viruses, and transcription coregulator activity (Fig. 1C–F and **Supplementary Table S2**)  Click here for additional data file
Genes (31): CPQ, STX10, SETD3, SFRP4, IDH2, PSME4, TMEM17, KSR2, TNNT2, LARGE2, APOBEC3B, IFT38, AJAP1, CNTN6, AQP3, PLXNB3, CLDN16, KRT31, NXPH2, PSG3, CAPN10, ALB, TAF8, SPACDR, RGCC, PDK1, ODAD4, GAR1, AMBRA1, TMEM47, CCDC150

Column: uxad037_suppl_supplementary_table_s1b-table_s3b.pdf-444-LOC101060019
Caption: response to symbionts, defense response to viruses, and transcription coregulator activity (Fig. 1C–F and **Supplementary Table S2**)  Click here for additional data file
Genes (32): NAIP, LRRC56, SLC38A11, TMEM254, EMX2, SKA1, KIAA0930, MLC1, THNSL2, TMED10, LRFN1, ALOX5AP, MACC1, GNA14, DISC1, PRSS27, MMP1, TIAM1, DPP6, CCDC60, UNC13B, BLOC1S4, SPESP1, NLGN3, CYBC1, STAT4, TUBAL3, PSG2, MAPK4, TEX15, GDF7, KIR3DS1

Column: uxad037_suppl_supplementary_table_s1b-table_s3b.pdf-445-HIGD1B
Caption: response to symbionts, defense response to viruses, and transcription coregulator activity (Fig. 1C–F and **Supplementary Table S2**)  Click here for additional data file
Genes (27): IFNGR2, GRHL3, MAPK8, MYT1, PPFIA2, CHST9, TTPAL, FMN1, PLPP2, ABCB6, CCDC85C, BAMBI, ILDR1, SCT, ZNF486, SOCS3, DCPS, TMEM270, C22orf23, FBXL15, LTO1, KRTAP4-8, PDILT, ISLR, ANKRD26, IP6K2, CFC1B

Column: uxad037_suppl_supplementary_table_s1b-table_s3b.pdf-446-SYT1
Caption: response to symbionts, defense response to viruses, and transcription coregulator activity (Fig. 1C–F and **Supplementary Table S2**)  Click here for additional data file
Genes (30): BMPR1B, NEIL2, STMP1, BTN3A3, DZIP1L, HYAL4, GPC2, TLCD1, SLC23A3, IMPG2, RPS14, ULBP2, NBPF3, KCNA3, PRRT3, TMEM150B, NKG7, PIK3R4, CNKSR1, PEX14, TBC1D31, COPS3, H4C13, PLPP3, MYH8, NETO1, ZAN, EPHA3, MMP3, HTR2B
